Source: Rummagene, which extracts columns of genes from supplementary tables. Genes are given as human symbols even where the study used another organism, and not in the table's order.

Genes (12): AMER1 ATRX CD99 DKC1 EDA2R ELF4 FOXP3 LDOC1 PHF6 RBBP7 RPL10 RPS6KA6
Column: v1.xml-Table_1-Gene

Paper: PMC4369797
